Paper: PMC7520258
Source: Rummagene, which extracts columns of genes from supplementary tables. Genes are given as human symbols even where the study used another organism, and not in the table's order.

Column: JCMM-24-10140-s002.xlsx-Paired-Unnamed_0
Caption: The results of all the comparisons including I vs C are reported in File **S2**  File S2  Click here for additional data file
Genes (22): ADAMTS2 COL3A1 COL4A2 COL5A1 COL6A1 ECM1 FN1 ITGAL ITGAM ITGAX LAMA2 MMP14 MMP15 POSTN SELP SPOCK1 THBS2 THBS3 TIMP2 TIMP3 VCAN VTN

Column: JCMM-24-10140-s002.xlsx-Inj_Vs_C-Unnamed_0
Caption: The results of all the comparisons including I vs C are reported in File **S2**  File S2  Click here for additional data file
Genes (17): ADAMTS2 CD44 COL3A1 ITGAM ITGAX ITGB2 LAMB2 LAMC1 MMP12 MMP14 MMP8 POSTN SPP1 SYT1 THBS1 TIMP1 VCAN
